Gene lists read by software from the paper's tables and supplementary files (Rummagene). Names were converted to human gene symbols, whatever the organism studied; row order is not kept.

Genes (347): AAK1, ABCB1, ABCC1, ABCG2, ABL1, ACACA, ACACB, ACHE, ACVR1, ACVRL1, ADAM10, ADAM17, ADK, ADORA1, ADORA2B, ADRB1, AHCY, AKR1B1, AKR1B10, AKR1C2, AKR1C3, ALOX12, ALOX15, ALOX5, ALPL, ANPEP, AOC3, APEX1, APH1A, APLNR, AR, ATAD2, ATG4B, AURKB, AVPR1B, AXL, BCHE, BCL6, BLM, BMP2K, BRD4, BRDT, C5AR1, CA12, CA2, CA3, CA4, CA7, CACNA1B, CACNA1H, CAMK2D, CAMKK2, CAPN1, CASP6, CASP8, CBX4, CBX7, CCNE1, CCR1, CCR2, CCR5, CD38, CDC25B, CDC25C, CDK1, CDK2, CDK4, CDK5, CDK7, CFD, CFTR, CHKA, CHRM1, CHRM2, CHRM4, CHRM5, CHRNA7, CHRNB4, CHUK, CLK1, CLK2, CLK4, CNR1, CNR2, CPT1B, CPT2, CREBBP, CSNK2A2, CSNK2B, CTSB, CTSD, CTSK, CTSL, CXCR4, CYP1B1, CYP2A6, CYP3A4, CYSLTR2, DCUN1D1, DHFR, DHODH, DPP4, DPP7, DPP8, DPP9, DRD1, DUSP3, DUT, DYRK1A, EGLN1, ENPP1, ERAP1, ERN1, ESR1, ESR2, F13A1, F2, F3, F7, FAAH, FAP, FASN, FBP1, FCGRT, FER, FFAR2, FFAR4, FKBP1A, FLT1, FOLH1, FPR1, FPR2, FPR3, GAK, GBA1, GBA2, GGPS1, GHSR, GLO1, GLRA1, GLS, GPBAR1, GPR17, GPR35, GPR55, GPR6, GRIA2, GRIN1, GRK5, GSTP1, GUSB, HCAR2, HDAC1, HDAC10, HDAC11, HDAC2, HDAC3, HDAC5, HDAC7, HDAC8, HDAC9, HIF1A, HPGD, HPRT1, HPSE, HRH3, HRH4, HSD11B2, HSD17B10, HSP90AA1, HSP90AB1, HTR2A, HTR2C, HTR7, ICMT, IDH1, IDO1, IKBKB, IL23R, IMPDH2, IP6K2, ITGB1, ITK, KCNA5, KCNH2, KDM1A, KDM4A, KDM4C, KDM5A, KDM6B, KEAP1, KIF11, KLF5, KLK1, LDHA, LDHB, LGALS3, LNPEP, LTA4H, MAOA, MAP2K2, MAP3K14, MAP3K5, MAP3K8, MAPK1, MARK3, MARK4, MC4R, MCHR1, MCL1, MDM4, MELK, METAP2, MIF, MINK1, MME, MMP1, MMP2, MMP7, MMP8, MTOR, NAAA, NAMPT, NFE2L2, NFKB1, NMT1, NNMT, NOS2, NOS3, NOTUM, NOX1, NPC1, NPY1R, NR1I2, NR2E3, NR3C2, NR4A1, NT5E, NTRK1, NTRK3, NTSR2, OPRD1, OPRK1, OPRM1, P2RX4, P2RX7, P2RY12, PAK4, PARG, PDE11A, PDE3A, PDE3B, PDE4D, PDGFRA, PDGFRB, PDPK1, PIK3CA, PIK3CB, PIK3CD, PIK3CG, PIK3R1, PIN1, PLAT, PPARA, PPARD, PPARG, PRCP, PRKAA1, PRKACA, PRKCA, PRKCB, PRKCD, PRKCQ, PRKCZ, PRMT1, PROC, PRSS1, PSMB1, PSMB2, PSMB5, PSMB9, PTGER1, PTGER2, PTGS1, PTGS2, PTK2B, PTPN1, PTPN11, PTPN2, PTPN7, QRFPR, RET, RORB, RORC, RPS6KA1, RPS6KA3, RXFP1, RXRB, S1PR2, S1PR3, S1PR4, S1PR5, SAE1, SCD, SCN2A, SCN3A, SCN4A, SERPINE1, SLC1A2, SLC1A3, SLC2A1, SLC40A1, SLC5A1, SLC6A3, SLC6A5, SLC9A1, SOAT1, SPHK1, SPHK2, STAT1, STAT3, STING1, TACR1, TACR2, TBK1, TDO2, TDP1, TDP2, TEC, TERT, TFPI, TGM2, THRA, TLR4, TLR8, TMPRSS6, TOP1, TOP2A, TRIM24, TRPA1, TTR, TYMS, TYRO3, VDR, WDR5, XDH, ZAP70
Column: CBDV-23-e71856-s001.xlsx-S3-Unnamed_9

Genes (93): ADA, AKT1, ALB, APOB, APOE, ATM, BCL2, BRAF, CARD11, CASP3, CASP8, CCL2, CCL5, CCR5, CD4, CD40, CD40LG, CDKN2A, CHUK, CIITA, CRP, CTLA4, CTNNB1, CXCL8, CXCR4, DNM2, EGFR, F2, F9, FAS, FASLG, GPT, HAVCR1, HAVCR2, HIF1A, HLA-A, HLA-B, HLA-C, HLA-DQB1, HLA-DRB1, ICAM1, IFIH1, IFNA1, IFNB1, IFNG, IFNGR1, IFNL3, IKBKB, IKBKG, IL10, IL13, IL17A, IL18, IL1B, IL2, IL4, IL6, INS, IRF3, JAK3, JUN, MAPK1, MAPK14, MAPK8, MMP9, MYC, NFKB1, NFKBIA, NLRP3, NOS2, PIK3CA, PTGS2, PTPRC, RAG1, RAG2, RELA, RIGI, SMPD1, STAT1, STAT3, SYK, TBK1, TGFB1, TICAM1, TLR2, TLR3, TLR4, TNF, TNFAIP3, TP53, TRAF3, VEGFA, XIAP
Column: CBDV-23-e71856-s001.xlsx-S4-Unnamed_1

Genes (16): CASP8, CCR5, CHUK, CXCR4, F2, HIF1A, IKBKB, MAPK1, NFKB1, NOS2, PIK3CA, PTGS2, STAT1, STAT3, TBK1, TLR4
Column: CBDV-23-e71856-s001.xlsx-S5-Unnamed_9

Paper: PMC13691395
